Paper: PMC11101681 (part 1 of 25)
Source: Rummagene, which extracts columns of genes from supplementary tables. Genes are given as human symbols even where the study used another organism, and not in the table's order.

Column: mmc1.xlsx-SAINT_NT_MCM2_vs_HEK293-Prey; mmc1.xlsx-SAINT_MCM2_NT_Results_interact-Prey
Genes (1812): CNOT9 SCAF4 AHCYL1 CCNT1 MRPS24 KPNA2 RPL9 PAXBP1 ATP5F1C NAE1 TP53BP1 AP3S1 SCCPDH GFPT1 KPNB1 MYH10 PLS3 YTHDF3 ZGRF1 ILF3 ODR4 KDSR HSPA4 OPA1 XPNPEP1 TUBGCP2 NAA15 CNN3 PRMT5 UBE2N USP7 MEPCE STAU1 RRP1B GTPBP1 CKMT1A PTBP1 KRT18 RANBP2 RRAGA OSBPL11 HSPG2 PRPF8 POLR1E PC NR3C1 RPL11 UBE2M RPL26 RBM26 RPL3 PHB1 PYGL MSH2 ZNF451 TUBB RARS1 NPEPPS TK1 PTDSS1 DCXR OCRL TAMM41 FBRS HNRNPUL1 CCDC93 XRN1 GSPT1 BCLAF1 AAAS CPSF1 SGPL1 SF3B2 RPL32 CARM1 SRRM1 ADSL MAGT1 ATP5MF ACOT9 ETFB POLR2B RBM14 LRRC59 ACACA GOT1 ATP5F1B PIGS SFN TSR1 NIPSNAP2 KHSRP SSR4 GSK3A EEF2 GCLC RAB1B NNT EML4 RSF1 CSNK1G3 NAA50 CCDC124 ZMPSTE24 TIMM44 MRPS27 UNG PKP2 RAB13 CCNB2 SERPINC1 SPDL1 PDIA6 SERPINA5 OTUB1 EIF4G2 WDR12 DNAAF5 MACF1 SEH1L SAR1A TRIP13 TARS1 SLC25A1 ATIC FIP1L1 UTP4 DNAJC2 SUPT5H CNDP2 CDC37 POFUT1 PCYOX1 PCCA KIFBP PPCS SMC3 NSD3 LSM4 HIGD1A PGAM1 RRP12 LTA4H UFL1 DIAPH1 RPN2 ACLY OXA1L RAB5A CSK SUMO2 LUC7L3 HNRNPA3 FKBP5 PITPNB CCT7 SLC25A40 MBOAT7 CDIPT LPCAT3 PPP1CB GNPNAT1 RPS3 IPO9 ARPC2 MGST3 JMJD6 ACAT1 NUP85 COX7A2 PGRMC2 ZC3H11A RPL7 RPL12 MDN1 VIM MORC3 CHAMP1 RPRD2 YTHDF2 HNRNPL DARS1 ANKFY1 PLS1 RESF1 PRMT7 RRBP1 SNRPD1 RPL5 TOP1 ORC3 CCT5 THRAP3 GTF3C5 EBNA1BP2 EZR RPSA NDUFS3 DDX20 CLK3 GSTK1 DLGAP5 ETAA1 PSMD13 VCL SLU7 SCYL2 ME2 THUMPD1 TOMM22 AGL CORO1C PSMD3 ARF3 RAC1 DPH1 RPN1 PIAS3 MORC2 UBN2 PSMG2 PAPOLA TEX10 RPL21 TOP2A SNX9 TIMM21 PPFIA1 TSN ETF1 DHX38 NSUN2 DRG1 ABCE1 IER3IP1 HSPA1A ESF1 MAP4 ARHGDIA DCDC1 ANXA1 TKT EDF1 LCLAT1 SEC23B TPD52L2 SENP3 CAPN1 RBBP6 RANGAP1 STMN1 GTF2I ERLIN2 SLC38A10 EIF4G3 SUGT1 DNM2 ORC4 ACACB DHODH GAPVD1 YTHDC2 ARHGAP1 TMEM43 CKB CENPV TWF1 RPL10A MAP7D3 IPO8 SART3 FLNB BRD4 NCOR1 EIF2B5 CDC42 ZNF318 RPS6 UROD RPL36 POLR1A VPS45 EXOC6 BLVRA POLDIP3 SRPRA SDAD1 ACTR3 TAF9B PAICS THOC5 ZNF770 AKR1A1 TP53 B2M HSPD1 RAB9A AARS1 NANS ANLN RBM25 NCAPG SMG8 ATP1B1 MOV10 PRRC2A NOP14 VPS25 U2SURP PRPF31 CRNKL1 GRHPR CEBPZ PDCD6 ARFGAP3 PRPF4 ANAPC5 POLRMT MCM5 FEN1 ALDH9A1 RBM39 MTA2 MGA DVL2 TMEM205 ZFP1 ARAF ELAC2 ACOT1 RAB6A RPS13 ERCC4 RPS27 MED1 DBR1 NAA25 PCMT1 GSTZ1 COASY PRP4K HUWE1 NUP188 RBP4 MYO6 EIF2A RBM27 ENO1 SRP54 RPS9 DDX50 BRCA1 VPS26A BDH2 BPTF ABCF1 SNRPE HM13 HNRNPH1 ELMOD2 ARGLU1 BRD8 HDAC2 STX7 SLTM SPART ACTR1A MASTL SEC61A1 PPP2R2A LBR CDK1 GPD2 ESYT1 CDCA2 COPA RPAP3 CHD4 SLC3A2 HSD17B12 DVL3 YKT6 LMAN2 IRS4 WAPL PAK4 WDR70 MMUT CTNNBL1 GTF2A1 SMCHD1 MRPL48 BZW1 MAPK9 AGO2 NT5DC2 MINPP1 NONO DDX17 TRPS1 POLD3 H2AC20 DHCR7 GTF2F1 SMC1A CRKL RAN SLC25A21 WASHC4 FARSA NOMO2 SEC24A PUSL1 RPL7L1 HMGB3 ARL6IP5 AGT DERL1 IDH1 DDRGK1 PREB NARS1 NUP153 NOP58 IFRD2 SNRPB2 NIPSNAP1 PSME3IP1 GTPBP4 CYB5R1 STK38 NDC1 FUBP1 MAP2K3 RPS23 SNRPA AGPAT5 MOB1B NOC4L UCHL5 RAB18 SERBP1 MTHFD1 NME1-NME2 KDM3B SAFB HPRT1 ELP1 UQCR10 FBL USP39 JUP MAPRE2 PNP BRIP1 PICALM ATP5PB MRPL16 PNO1 LEMD2 LMAN1 ABR PRPF19 RALA TOMM34 TARS2 HTATSF1 COPS3 LIPA AGPS MRPS2 SETX ZFR WDR3 NT5DC1 MPDU1 ZNF605 EIF3A AHSA1 TNPO1 PRPF38B ITCH CLN6 SEC23A GTSE1 LRIF1 CYB5B TPI1 HCFC1 HNRNPR RAD21 STIP1 IGF2BP3 LDHA ANXA7 NIP7 MT-CO2 GNL3 RPS15A REPIN1 DDX42 ILF2 PIGR SLC25A13 HEATR1 TMPO DNMT1 CSTF3 ERO1A THG1L PDS5A APEX1 HMGB2 BBX HK1 OAT NOC3L PPP2R1A SMARCC2 CDK12 MAD2L1 PA2G4 MRPL22 GDAP1 VAV2 RPLP1 CISD2 PALLD MTHFD1L PSAP RPL4 PRRC2C UIMC1 CDK4 SCARB1 NCAPD2 DYNC1LI1 KARS1 H1-2 HSP90AA1 ELP3 MAPK3 PGM1 CBX3 LPCAT1 PIGT DDX5 KPLCE RBM12 IPO4 PDLIM1 RALY PMPCA WARS1 SFPQ KIF2C CYP51A1 ACTR2 HBS1L EMC2 CCDC134 ADPGK PSMC1 INTS1 BCAP29 ALDH3A2 XPO5 FAM162A TLN1 TMTC3 PPP2R5D HNRNPAB RPS26 TJP1 WDR36 GAR1 RSL1D1 MPG NT5C2 GAPDH WDR62 LARP1 NOC2L SCO2 MOGS TMED7 DRG2 MED16 LIG3 PRIM1 RAB7A NAMPT TMEM165 PPP2R5C EIF5B PPIL4 TMEM14C PRCC FUS ERMP1 CDKN2AIP ARF5 PI4KA RPS29 CNOT1 PSPC1 NRDC CANX SMARCAD1 PGM3 GNL2 FKBP4 SDHA ATR RNF113A DCUN1D5 VPS36 RRM1 CCNB1 AHCY SSB CBR1 ZNF592 YWHAH PTPN11 RPL14 DHCR24 CUL5 GNAI3 SLC16A1 POLR3C ZNF687 ITGB1 PSMG1 CHAF1B SFXN4 ASNS HDHD5 NELFA RPS19 PRDX6 FMR1 KATNAL2 DDX56 NSRP1 NCOR2 ZMYM2 ACOT7 NACA DDX31 CKAP5 EIF4A2 ARF4 SPTLC1 RDX SNRPB RASA1 SMU1 EXOSC7 RAB3GAP2 PSAT1 TMEM209 GEMIN5 SNRPD3 HPX RUVBL2 SF3A3 RPS6KB1 FASTKD4 RPA1 ATRX BAZ1B IARS1 DKC1 CLPB SMC5 IFRD1 YARS2 RAB5C CHAF1A DDX21 ATAD3B TASOR PPP4R3A PFKM BACH2 HSPA9 GCLM ACTN4 RHEB KIAA2013 TCP1 PPP2CA MAP1B PRMT1 FOXP4 WDHD1 ZNF536 NUDT19 RECQL GPATCH1 MTCH1 ACAD9 PTBP3 MACROD1 XRCC6 SYMPK RBL1 CTTN FDFT1 XRN2 SNU13 AZGP1 PDS5B SKIC3 IQGAP2 KDM6A EEF1G PIGK GNA13 POLD1 BCS1L MACROH2A2 FXR2 WRNIP1 ZMYM3 SEC61B AQR GMDS EIF2S2 DDX54 EXOSC9 PRKAG1 H2AZ2 PUS7 HK2 STX12 COPG1 ATP2A2 CMBL PIN4 DNAJC7 FKBP8 EIF3D UPF1 ZC3HAV1 SQOR MICU2 ERCC2 MRPS9 SSR1 TMED10 RBM10 SLC25A5 PPP2R5E PPIL1 MTX2 MAT2A PFAS DDX51 COA3 RBM42 EPRS1 ACTR10 PLAA ZNF384 LEMD3 USP8 RAF1 PSMC2 NUP50 SPCS2 TOMM7 PSIP1 CCT8 BLM NUP93 EXOSC10 SNAP23 MSN HSP90B1 RCC2 EDC4 TDP1 NCAPH RTN3 POLR3A CFDP1 SNX5 PSMB5 PSMD8 TMEM33 ZW10 FAM120A CASK MAP1S PIAS2 HMGA1 TTF2 NMT1 MTCH2 XPOT MIF PSMD4 RARS2 PAFAH1B1 PUM3 TUBGCP3 SCFD1 MCM3 YWHAB CSNK2A2 PRRC2B COPZ1 TMX2 HADHB RAB21 ERH PRPF38A L3MBTL3 COX15 KDM4B ISOC1 GLS BCAP31 PPIB KRI1 EHD4 SLC7A5 HELLS METTL1 TUFM CROCC RPS6KA1 TIMM50 TAOK1 ESS2 ATP1B3 COPG2 CDC73 SERPINH1 PTCD3 EPHX1 PRPSAP1 PRKCA KPNA3 UTP25 AP2M1 WDR75 GANAB PPP1R10 CHCHD2 NCKAP1 HACL2 SUPT16H CDC27 AURKB DDX47 ARPC4 AP1S1 NASP RPLP0 PLD3 MYH14 ZCCHC3 NDUFB4 YME1L1 RBMX FERMT2 MSH3 ANP32A PARG PHGDH RPL8 TNPO3 TRAPPC5 POLR3B RPL37A PSMD2 TRMT1 CNOT3 NIFK TYMS EIF3K EIF2B1 HMGB1 ANAPC7 MRPS7 GET4 GPHRB SNRNP200 ATP5PO EIF4A1 TAF15 BAZ1A DAD1 GHITM AFG3L2 PKN2 DNTTIP2 STT3A XPC RPL23 DEFA3 CSNK1A1 CKAP4 MCTS1 DPP3 PLRG1 BMS1 GSTM3 SF3B3 TM9SF3 S100A11 OSBP2 FANCI PRDX1 WDR18 SNRPD2 POLA1 PDCD4 TTLL12 DDX3X NBN UTP20 DNAJC11 NKRF NMD3 RAB35 CBS PINX1 LARS1 LRP2 CCDC47 SLC38A2 DIMT1 BLVRB AP2A2 XPO1 KRTAP16-1 AURKA TRMT10C MAGED2 EIF3H PRIM2 BCAT2 PSMD1 GSK3B GMPR2 SLFN11 H1-3 SEC63 PISD SEC22B SAMM50 PRDX2 RPL24 MTDH TRIM33 MCM10 NCBP1 VRK1 TMX1 TRRAP SRP14 NEK9 TWF2 SUCLA2 RIF1 HSPA5 GLO1 COQ8A MCMBP ITPR3 SORD PDCD6IP XAB2 SMARCA4 SLX4 WRN ACTR1B PTPA PGK1 MRPS21 KBTBD7 RPS4X OCIAD2 RPL7A CARS2 ACSS1 PHAX CUL4B DIS3 EXOC4 VPS29 SFXN1 ANXA5 RTF1 SDE2 NUDC GRSF1 DSG1 SEC11A SF1 GART RFC1 UTP14A EIF4E2 PPP1CC PSMA7 KDM2A TXNL1 NHLRC2 YBX1 EIF3E KNL1 EMD LAMP1 G6PD FN3KRP TFIP11 CSTF2T SPTBN1 BSN DYNC1H1 RPS8 CYB5R3 PITPNA REEP5 GDI2 EMC7 YWHAE VCP ANXA2 CDK5 CBX2 RPL13A DDX39A NOP56 GCN1 CCT2 SKIC2 RBM17 HNRNPA1 ZNF250 EIF2S3 SCO1 DSP RAB14 STAT1 S100A9 MRTO4 LDHB GSR PRPSAP2 ZFC3H1 GK NEMF ALG9 FARP1 TOMM40 ATP5MK TIPRL CHD2 RPL34 SIN3A DCAKD SUMO1 CHTOP KMT2C DNAJC19 GOT2 SLC25A6 QTRT2 SNRPC MTOR NME3 SND1 HARS1 BLMH FLII PDCD10 SRP68 RBM4 RCC1 TCF20 AP3M1 ARPC1B SUPV3L1 MARK3 DDX55 ARCN1 RER1 TCERG1 DHX8 THOC2 DHX15 OSBP CDC7 FBLL1 ELOB ASS1 SLC25A24 EMC1 KRR1 DPM1 UBA1 WDR43 PDE12 RPL19 S100A8 CMTR1 TALDO1 DDX39B GNPDA1 KMT2A ZBTB11 EIF5A HNRNPM OSGEP NUP205 SERPINA3 CHD8 ACO2 SEC24C NUP155 UBR4 ATP2B1 UQCRQ TXN SNX2 DDOST SRPK1 LAMTOR1 TMEM214 AP1G1 NXF1 PDCD11 VDAC1 OSBPL8 EMSY HIGD2A NDUFS7 MAZ SLC25A3 IFIT5 ANP32B MRPS35 CTSC AGK ZFP82 CP TBL2 API5 CFAP20 SMARCA5 PRPS1 PSMD6 NDUFA9 NOP2 NLE1 MRPL44 RRM2 MCM7 JPT1 RPS24 RPS15 PIP CCT4 SLC27A4 CACNA1H SHCBP1 ZNF512B YEATS2 CSE1L ADNP PPAN CPNE1 NOL10 CLTC EIF3B U2AF2 CDK9 STT3B CYC1 RCL1 FLNA UTP18 EIF3L GPATCH4 BSG NUF2 CHD1L MCCC1 VTA1 RPF2 THEM6 EIF2B2 MMS19 CD2BP2 PRKCD HADH MTA1 RAD50 ACTG2 S100A6 HSPA4L PYGB HNRNPA0 PRKAA2 AIFM1 OBI1 SYNGAP1 PGM2 MAPK1 DHX9 RPS10 EEF1E1 EMG1 SAP30BP UTP6 NAT10 EIF4A3 TPX2 NSDHL CDK2 OXSR1 HSD17B4 PAFAH1B3 CPSF7 PRPF3 PPP5C GNA11 TOP2B ZNF207 SPTBN2 ATP1A1 ZRANB2 PSMD11 MAPKAPK2 NELFB FAM50A MYBBP1A EIF2S1 MRE11 GBE1 EXOSC8 FARSB NR2F2 RNF169 POLR2A YWHAZ BOD1L1 HS2ST1 RAB1A HMGN2 VTI1B TBL3 ATP5MG CAB39 ZMYM4 CNP SNX27 MVP COLGALT1 PPIA COX4I1 PDIA4 BRIX1 ARL8A H1-4 RPL27 ARL1 TSFM ATAD5 DLD MTREX DAP3 CTPS1 VDAC3 PREP ADH5 ACTBL2 NAA35 MYBL2 RHOG RPL35A RPS2 ATAD1 CDC23 RPL13 TOPBP1 MGST1 RPS25 CDK13 CUL3 PCNP PSMD12 CHID1 SFXN3 BROX PKM RPS5 CLIC1 LRWD1 RBM22 HDGFL2 GSTO1 CLUH RPL31 CAPN2 PHF8 TRAPPC3 POLR1B KHDRBS1 ALDH5A1 AP2A1 ALG5 FAM3C SENP6 ACSL3 VAPB HNRNPA2B1 WDR44 CYFIP2 DNM1L COXFA4 NOL6 BRD2 DPP9 MDC1 CISD1 XPO7 DVL1 DDB1 COX6C KDELR2 CHERP RPS14 HNRNPC TSLIG3A WASHC5 RRAGC TMEM97 POGZ GLUD1 APOO UGGT1 VAT1 PSMD7 CTNNA1 COPS2 SMARCD2 EMC4 MAP4K5 PSMB2 PSMB1 RRP8 RDH11 DNAJB1 ADAR DHX16 AP2S1 PPP1CA ARHGEF2 AP3D1 DENND5B CFAP91 RBM28 PFN1 LCP1 MPC2 VARS1 PFKP RUVBL1 COPS7A CTH HAT1 FRG1 BTAF1 EPB41L3 HNRNPK MDH1 SMC4 VDAC2 APBB1 TELO2 ECPAS NUP210 AKR1B1 SMS CASP8 CPNE3 H4C1 CWC27 UBAC2 ATXN10 PSMA1 YWHAQ DDX1 ALDH18A1 SAFB2 RPL30 ECH1 SURF4 FAF2 POLE PRDX3 ARPC3 TM9SF4 PRKAA1 SDHB UBLCP1 FASN PHF3 PPM1G NUP98 DHRS7 AMBP EIF4G1 ITIH6 DDX24 DARS2 YARS1 ZNF512 HSPH1 LIMA1 WDR46 CSNK1E SERPINA1 TMEM201 PRAF2 NUP214 FAAP20 ZC3H14 RPL28 PRC1 PABPC1 SPEN URB1 H1-10 NSUN4 TIMM23 LRRC41 VAMP7 TBCB GPI RAB34 MKI67 RFC3 GTF2F2 DDHD1 MTX1 CYFIP1 STAG2 ZBTB21 PAK1IP1 MDH2 PRPF6 TECR GATAD2B VPS35 DDX27 ARFGAP2 FLYWCH2 IPO5 MAPRE1 SHMT2 H1-0 NUP160 DDX10 PCID2 ATP5MJ PTBP2 EIF3G EMC3 TOE1 JUN DEK ESYT2 GTF3C4 CDC5L NOP9 CLINT1 IPO7 SMAD2 TAGLN2 SCAF1 NIPBL RPS20 RACK1 SPAG9 SNRPA1 LTN1 HDAC1 RBM15 ESD UQCRC2 TOMM20 ASCC3 EIF2B3 FLOT1 CCDC22 SF3B1 VPS16 UTP15 CUL4A CWF19L1 GPKOW CAMK2D PDCD5 PSME1 HNRNPU SPAG7 PSMA4 NUDT21 PGD TXNRD1 COPB2 UBA2 ITIH4 ZNF711 ZNF638 EIF3M FKBP11 SLC35B2 KPRP SUB1 SF3A1 GYS1 UBAP2L MLEC CHMP4B DDX6 ATP6V1C1 BCCIP TERF2 RPS16 NOM1 SLC2A1 RBBP4 C3 PRKACA ESCO2 COIL RPS18 RPL38 TARDBP MYO1D FTSJ3 RPL23A EFTUD2 ABCB7 ADCY10 CAMLG DIDO1 CSDE1 PWP2 NOL11 TRIM28 CHORDC1 RAB10 SEC31A ALDOA GRAMD1A SUGP2 AP1B1 SYNCRIP TCOF1 ILKAP HADHA ATAD2 FAU LRPPRC RPL17 MCM6 DERA CCNK ZNF518A INTS12 SON SPCS3 RNPEP DHRS7B RNF168 LIN54 COPS5 CAPZA2 SLC25A11 BRI3BP ASPH USP14 FDPS NPM1 SNTB2 PSME2 PPAT CUL1 ADSS2 SMC2 ABCD3 DHX35 LETM1 CAND1 MACROH2A1 ECI1 RHOA PELP1 LANCL1 PIK3C3 CCAR1 RPS27L SET ABI3BP THAP4 EIF3C ORC2 PRKDC A2M OLA1 TFRC KNOP1 RPL29 ABCB10 RNASEH2B ATP6V1A MSH6 MRPL37 GOSR1 NUCLEOLIN TMCO1 TBK1 UBA6 EEF1A2 CYCS SMAP1 GTF3C1 NSF PLCG1 KIF23 MYH9 DHX30 SF3B6 TMED9 SRPRB ZC3H18 NDUFS2 RPL35 ACAT2 PARP1 CCAR2 ATAD3A RRP1 DDX18 GNAS PCBP1 ATP6V1H WARS2 VAPA UTP11 NFXL1 DDX52 ALDH7A1 ABCF2 NDUFA13 KIF5B RAB8A VIRMA TPP2 SART1 TFAM SRBD1 OGDH XPO6 RPL15 RPP30 ERCC3 SIGLEC5 SLC25A4 EEF1A1 HACD3 KPNA6 SNW1 CAP1 CLASP1 PUS1 RPS11 PES1 TRIM25 STAT3 OCIAD1 HLA-A SACM1L COPB1 ARF6 EBP CBX1 SSRP1 NDUFA10 HLCS NSFL1C EXOSC3 DYNLL1 EIF2AK2 SLC1A5 PGAM5 IDE FHL1 PABIR2 SLC37A4 UNC45A IK MYO1C LARS2 G3BP1 AHCTF1 HSP90AB1 SF3A2 LYAR RPS7 AP1M1 PREX1 HP1BP3 NOL9 CACYBP NCLN PTPN1 KTN1 TAF9 EXOC2 SCAMP3 TNXB ARID2 SNF8 MATR3 MARK2 KYAT3 JAGN1 CALM2 CDK5RAP1 PMS1 PSME3 TST MAP2K1 RPL18 CMSS1 HNRNPF HSPA8 RPL6 ATP5F1A SERPINA6 RFC5 KIF1A PUF60 IMMT BTF3 MED14 PSMB3 KIF4A PTRH2 REEP4 PHB2 CAD HDLBP SALL2 WDR11 ERCC5 RFC2 SERPING1 NSD2 MB POGLUT2 AIMP2 IGF2BP1 TRAP1 CUL2 RO60 CCT6A MCM2 CLSPN ACIN1 EIF3F SETD2 PFKL HNRNPD DOLPP1 DDX23 BZW2 AP3B1 TOX4 RPL27A RACGAP1 EEF1B2 KIF11 M6PR FECH PAXIP1 LAS1L PHIP ZNF629 VPS51 ELAVL1 PLK1 TAF6 COG2 XRCC5 LRRC40 CLASP2 BYSL IQGAP1 CKAP2 MCM4

Column: mmc1.xlsx-SAINT_NT_MCM2_vs_HEK293-PreyGene; mmc1.xlsx-SAINT_MCM2_NT_Results_interact-PreyGene
Genes (1811): PRMT1 PDLIM1 ANXA1 SLC3A2 NDUFB4 IFIT5 PDIA4 CCT7 IDH1 VPS25 PRPF6 RBP4 USP8 RUVBL2 BOD1L1 PSMD7 BCS1L DDX51 H1-10 MRPL37 CHAF1B OLA1 TECR BAZ1B LAS1L ATP5F1A CDK12 BMS1 SNU13 PITPNA AURKB BCAP29 CHERP ESCO2 XRN2 XPO7 CAPN2 CACYBP ARHGAP1 MCM2 LIPA VTI1B PICALM H1-0 ANLN USP14 IPO4 FLNA METTL1 ESD LDHA BLVRB WDR18 PRPF19 IDE ELAVL1 PNP WDR11 TMED9 RAD50 NAMPT ATP6V1A CARS2 TRAPPC3 TMX1 SEC63 WDR43 GAPVD1 CLINT1 NSF U2SURP FARSA SNRPA PRKAA1 MDC1 SETX DDX31 STMN1 FKBP5 TMTC3 ARPC1B UTP14A MACF1 NUP214 GDAP1 EIF2A HK2 MCM10 MT-CO2 LCP1 TCOF1 RHOG MED14 PTPN11 EMC7 SDAD1 EIF3E NOP14 HSPA4 BAZ1A SHCBP1 POLR3C PES1 CCT5 STT3B RAB3GAP2 DNAJC19 RPA1 CMBL MPG PRPF31 PFAS NAA15 EMC2 ZMYM2 TMCO1 AURKA TPI1 CKB UBA6 ERCC5 EHD4 CSNK2A2 HSPA4L ZNF687 GTPBP1 PWP2 HNRNPA0 MRPS35 AP2A1 MEPCE ADSS2 SSB PSMA4 TOMM22 SLC2A1 YWHAB PSME1 NARS1 SNRNP200 RPL4 LIMA1 NRDC CKAP5 CDC42 CNOT3 DDX47 EIF2S1 PKM BLVRA BRD2 FIP1L1 WRNIP1 ARFGAP2 TMEM214 STX7 DLGAP5 MTREX DHX16 KBTBD7 SUPT5H ARL8A VIRMA COPG1 EBNA1BP2 UQCRQ NXF1 ABCE1 PPAN RPS3 RAB7A RACGAP1 DHX8 PTBP1 CDIPT CPSF1 TFIP11 ESF1 CCDC124 PSMD8 UTP11 CCNB1 PLCG1 NAA50 SF3B1 MRPS9 LETM1 NAA35 SRP14 PSMD13 BSN COX7A2 CAND1 ALG5 SET YWHAE ZNF384 PRPF8 PFN1 PTRH2 ISOC1 TKT TWF2 OSBPL11 BLMH POLRMT CSNK1G3 TMED10 FECH MARK2 NIPSNAP2 SCARB1 PRP4K PTPN1 NPM1 MOGS PLS1 DDX6 RFC3 S100A6 MCM6 SKIC3 CDC37 ESYT2 RNF169 PC NDUFS2 CENPV SHMT2 CDC5L RPL12 TSR1 SNRPE ALDH9A1 SLC1A5 DDX56 SEC61B PRIM2 PSMG2 CYP51A1 MATR3 TOE1 GSK3A MRPS21 ANXA7 MBOAT7 SQOR CUL1 RAB14 DNAAF5 BRI3BP SMC5 OTUB1 IFRD2 SPTLC1 VDAC1 UROD ALG9 HSPA5 CYFIP1 ATP5PO SNRPB GOSR1 RANBP2 THG1L PSMB5 DDX21 RPS6KB1 STAT3 SPART CPNE1 SFXN1 SDHB SMARCAD1 TEX10 PISD AP1S1 PLRG1 GPD2 TOX4 PYGB NUF2 DHRS7B PRPF3 ACSL3 MCMBP FAU SMARCA4 AP3S1 ELP3 DDX3X PPIA GTF2F1 MYH9 TMEM43 LARS2 CANX RPL6 DENND5B ATAD5 FAM162A HP1BP3 ADNP SLC38A2 PRRC2B PPP1CA ACLY RPL27 DNAJC7 NUDT21 WRN PARG S100A8 VCL UTP20 FKBP4 PLAA SF3A1 BRCA1 NFXL1 ETF1 OAT G3BP1 IFRD1 EIF2B5 A2M ATIC HDLBP CDC27 ERLIN2 REEP4 GSR ALDH18A1 RCC1 IER3IP1 ACAT1 MARK3 CHD2 PUM3 RPP30 RPL24 SMAP1 MAGED2 EIF3H TPX2 TUBGCP3 PRDX2 ABCF2 ASCC3 RPS29 SIN3A COPZ1 KHDRBS1 HK1 TALDO1 NNT WDHD1 EXOSC10 SNF8 PRIM1 ACIN1 RPL30 APOO ACO2 OSBPL8 LIG3 AP3B1 YEATS2 TBCB SPTBN1 FTSJ3 FLOT1 EEF1G ERO1A GDI2 SMC4 RPLP1 NUP50 AGPAT5 PDS5A ACACB FKBP11 HNRNPA1 TBK1 TCF20 OCRL MCM5 CLTC COX15 AHSA1 NDUFA10 CALM2 ELAC2 AQR SEC23B RRM2 MTCH2 SLTM HLA-A HSD17B4 ODR4 GNA11 PRKAA2 HADHB NSUN2 RPSA KDELR2 PSMC2 NUP153 PRPF38A PPP2R5D KDM6A KRI1 PKN2 MRPS27 SF1 PRPF4 ZNF536 FXR2 YTHDF2 L3MBTL3 CORO1C CLASP1 ARPC4 RPL26 TARDBP YTHDF3 ATP5MK UBAP2L GSTM3 VPS26A FEN1 MYH10 BSG STX12 MGST3 MYBL2 TXNRD1 SNRPC GMDS CBX2 RPS4X CTTN FOXP4 SMC2 TIPRL SRP54 RPS10 RPL9 ARPC3 MYH14 SNRPD1 HUWE1 IGF2BP3 SAP30BP NELFA RBM4 FDFT1 LRWD1 COIL SMAD2 MACROD1 PRPF38B GPHRB NOP56 PSME2 SPDL1 NSUN4 CDKN2AIP RECQL RRP8 RAB10 SLC25A3 CNN3 TMEM205 PRDX3 SNX9 DPP3 CYB5B HSPD1 ZC3H18 MAP4 MAP1S ASNS WASHC4 H4C1 MAPK1 DHCR7 OXSR1 TMEM201 MDH1 NUP160 POLR1A ZMPSTE24 YWHAZ CHAMP1 CCDC134 DARS2 POLR1B PPP2CA NUP93 MAT2A HSPG2 DYNLL1 PGM2 SFN VPS36 TLN1 HNRNPC BZW1 BRIX1 HIGD2A SERBP1 ACSS1 SERPINA5 TUBGCP2 DNAJC11 RBM14 GNL3 CMTR1 RPS11 RFC5 SRP68 ABCD3 PGM3 EEF1B2 SPAG7 CAMLG ZCCHC3 SLX4 PAK4 CBS OXA1L EIF2B3 RAF1 CSTF3 PDIA6 SLC25A40 IARS1 RSF1 ATP1B3 RPN1 EPHX1 POGZ KIF5B HAT1 RFC2 FASTKD4 NCAPD2 MRPS7 CCT4 ZNF512 SART3 RARS1 ASPH EXOSC8 KMT2A ERCC2 LPCAT3 NCOR1 NASP SEC11A VPS16 SLC25A1 GYS1 HMGB3 SLC25A21 ANAPC5 CTSC KPNB1 RBL1 NHLRC2 S100A9 CDK13 GEMIN5 RPL18 ACTBL2 SEC22B ADCY10 PARP1 EIF3C EIF4G3 TWF1 NOL10 LANCL1 DHCR24 CCDC93 RPL17 RBMX RNASEH2B CCNK AFG3L2 ARHGEF2 SURF4 GNAI3 FMR1 OCIAD2 ARL6IP5 ZFP1 RPL14 PDCD10 SERPINA3 STAU1 GBE1 NUP98 RBM17 PRAF2 ZNF605 SF3B2 POLR2A CDK1 CDC73 DEFA3 NIPBL ANAPC7 SERPINC1 WDR36 TJP1 PPFIA1 SLC25A5 MOB1B ATRX IGF2BP1 ADAR RBBP6 GSTO1 RACK1 KNOP1 KMT2C IPO8 PRPSAP1 EIF5B EIF4A3 PPP4R3A PDCD6 PSME3 SAMM50 NIPSNAP1 UBE2M MRPL44 MINPP1 SNAP23 CAD ITIH6 STT3A PUF60 TSLIG3A HNRNPK PSMB2 CEBPZ SACM1L PSMG1 TP53BP1 IMMT DHODH CCDC22 PCMT1 PAFAH1B1 GK ELMOD2 CLK3 RANGAP1 ARAF CKMT1A WDR62 NOC2L THRAP3 PDCD11 DSP GLO1 ILF3 EMC1 TRIM33 TELO2 RHEB HNRNPF PSAP DDRGK1 RPL36 RAB18 GPKOW HPRT1 GHITM ZNF207 BTF3 USP39 DIAPH1 PSMA7 TIMM23 NEMF WDR75 USP7 PSMD2 RPS27 EIF4G2 ANXA2 EIF2B1 OCIAD1 SEC61A1 ABR CNOT9 GPATCH4 SF3B6 MRPL16 PITPNB TNPO3 RPS20 HTATSF1 COQ8A XAB2 SUGT1 GTF2F2 AARS1 PSME3IP1 RRP1 SFPQ PLK1 CHID1 SPCS2 PRKCA ZNF518A SCAMP3 CHD1L RPS18 DPH1 MDN1 CTNNA1 SCO2 SMG8 CKAP2 CBX3 HADHA RPL7L1 UBLCP1 CAPZA2 POLR1E SMU1 TRMT10C FAF2 SSR1 PSMD6 ARF6 XRCC5 MRPS24 RPL35 PDCD5 PIK3C3 CLUH TMEM209 TRAPPC5 AGO2 PA2G4 TAF15 EIF3L EIF2AK2 ATAD1 CDK2 OBI1 HMGN2 MAPRE2 GLS TAF9B NBN ALDOA MAZ GFPT1 WASHC5 EXOC4 RPS25 EFTUD2 TMPO DERL1 IPO5 DSG1 AGL CUL3 UIMC1 HARS1 TDP1 TYMS PHF8 CISD2 YWHAQ RTF1 CDK4 NOP2 INTS1 MED1 LMAN1 CKAP4 UQCR10 SNW1 TIMM21 BCLAF1 CROCC PCID2 EIF2B2 BLM LPCAT1 POLR3B DDX24 CMSS1 MAGT1 NUDC BCAP31 RPL10A BCCIP PPP2R2A EIF3D ESYT1 FLYWCH2 COPB1 HMGB1 CYB5R3 BRIP1 RTN3 RPS16 ZFR AKR1A1 DNM2 TMED7 RPL38 AP1G1 RRP1B FAM3C PPIL4 TOMM7 RPL8 TRRAP MSH2 CACNA1H SLC7A5 PABIR2 XPO1 HNRNPD DERA RAB35 KARS1 PHB2 PHGDH PPIL1 VTA1 SERPINA6 KIFBP SUGP2 XRN1 DEK NUDT19 GSPT1 PPM1G RPS24 TTF2 GNA13 SCAF1 STIP1 PALLD NT5C2 RPS6KA1 TUBB RBM39 DCUN1D5 GCLM RAB5A CSTF2T ZRANB2 H1-4 AHCY STAG2 U2AF2 MMUT RBBP4 PHIP CTNNBL1 LRRC41 DDX39A GTF3C5 AP3D1 CSDE1 ACTR1B CAPN1 PPP2R5E COG2 ORC2 SPTBN2 PRKCD PUS7 ZNF711 KYAT3 S100A11 GTF2I CCT2 ZNF250 SPEN HSP90AB1 PMPCA SKIC2 ATXN10 SART1 NR2F2 EXOC2 TOPBP1 MSH6 MAPK3 TMEM165 UPF1 NUCLEOLIN DDX27 FUBP1 RPL15 MASTL ESS2 IPO7 PIGK WDR70 ANXA5 KTN1 BDH2 VAPA MAP1B DYNC1H1 HDGFL2 ACAD9 ATR MAP2K3 RPS15 FAM120A ATP6V1C1 KDM2A NME3 MOV10 FARSB PRPSAP2 ZNF770 SGPL1 MTA1 RCC2 BROX EMSY ORC4 ERH MAP7D3 COA3 RPL19 PCBP1 SUCLA2 JMJD6 ACOT9 PRMT5 KPNA3 AP2S1 RNF113A HSPA9 NELFB AKR1B1 DNM1L CHCHD2 MAPK9 SYNCRIP THOC5 FARP1 SUMO1 TOMM40 YARS2 NCOR2 RPL28 SAFB2 UTP4 PFKP TBL3 LYAR COXFA4 REEP5 ACTR10 AGT PAICS ATP5F1C TSN NIFK ITPR3 KIF4A MRE11 HNRNPA2B1 MED16 KIF1A TXN AGPS PNO1 UBA2 KPNA6 UBA1 EMD SND1 PRC1 DIS3 PTBP3 NANS DDX42 GMPR2 EIF2S3 RALY POLDIP3 SLFN11 AP2A2 PLD3 SRPK1 NCLN RPS23 SEC23A DDX17 COLGALT1 NOMO2 GOT2 PSMA1 MYBBP1A RPL13A SLC16A1 CUL4B ILF2 SON SUMO2 NR3C1 MTX1 ADSL POFUT1 SMARCC2 AP2M1 TARS2 B2M ACTG2 PIAS2 VDAC2 INTS12 TASOR MKI67 NMT1 RPL29 ME2 GRHPR ZC3H11A DDB1 NKRF ZBTB21 CFDP1 GOT1 CHD8 UTP15 RASA1 RAN EIF4A2 RBM26 SMARCA5 RNF168 NSD3 GNPDA1 RDX TRIM28 ASS1 UTP18 BYSL C3 TPP2 HCFC1 SAR1A RPL11 NIP7 RPAP3 THUMPD1 M6PR DNMT1 EIF3K MORC3 MPDU1 NCAPH PGAM5 GTF3C1 UNG RPL23A ARF4 GNAS SLC25A13 SORD HSP90B1 COPS5 PELP1 RPS6 ACACA APBB1 ARGLU1 SNRPA1 MAPKAPK2 UTP25 IQGAP1 MORC2 ECI1 EMC3 THEM6 CTPS1 HNRNPU DDX5 HIGD1A ZNF451 SAFB ATAD3A RAB34 DAD1 BCAT2 G6PD CBX1 RCL1 ANKFY1 HELLS SDHA CRKL ABCB7 SLC35B2 RPL21 EXOSC9 DDX20 ECH1 SF3A3 KRR1 RBM22 TM9SF4 ARF5 MCCC1 SERPINH1 BZW2 GAR1 GSTK1 GSTZ1 PRDX6 RAB13 OPA1 TRIP13 DDX50 HACD3 EIF5A HSPH1 SLC25A24 KPNA2 RPL7A DVL1 MMS19 ATAD3B CAP1 ZBTB11 CDK9 PTDSS1 GCLC SPCS3 SSRP1 SUPT16H SIGLEC5 EXOSC3 EEF2 THOC2 VIM CD2BP2 RPL32 ARHGDIA SCAF4 BBX DDHD1 CSK MIF HDHD5 NCBP1 AP1M1 RAB9A ATP5MG HMGA1 RPS27L EZR PREB CCDC47 SETD2 ENO1 PSAT1 BTAF1 MAP4K5 ELOB NUP205 ABCF1 PIGS ABCB10 EMC4 CCNT1 CHD4 FLII RRBP1 NAE1 CLN6 PMS1 TOP2B NLE1 CCNB2 HSPA1A POLR2B DVL2 CHAF1A EEF1A1 PRKAG1 SF3B3 MTX2 HACL2 RAD21 SERPING1 DIDO1 KPLCE TOP1 AP3M1 UFL1 POLA1 CFAP20 HS2ST1 ZFP82 DHX30 ANP32B TRPS1 KDSR UBN2 PI4KA OSBP NEK9 FAAP20 HADH PRMT7 CISD1 WDR44 DHX9 TARS1 HSD17B12 FRG1 WARS2 AGK SRPRA PFKM EIF4E2 PUSL1 CWF19L1 PGD ITIH4 COPS2 PTCD3 MTOR PPP1R10 PDE12 KHSRP MPC2 QTRT2 FBRS JPT1 H2AC20 PCNP TM9SF3 KIAA2013 PTPA PIGR RBM12 MYO1C SCYL2 IQGAP2 RPRD2 LAMTOR1 STAT1 UBE2N URB1 RAB1A KIF2C PFKL PCYOX1 DOLPP1 KRTAP16-1 GTF3C4 MCM7 PGM1 COPG2 AIFM1 PPCS EEF1A2 ECPAS MACROH2A2 PPP1CB KIF23 RPL34 FUS RAB6A NAA25 CARM1 DPM1 ZNF318 SNRPD3 CLSPN RAC1 DHX38 RSL1D1 COX4I1 RBM25 VAPB NOP58 TERF2 DBR1 DDOST HSPA8 SLC38A10 COASY DHX35 MICU2 TXNL1 REPIN1 NOM1 ARF3 EIF3M AHCTF1 SMC3 MB APEX1 RPL3 TOMM20 PKP2 EIF3F MACROH2A1 UCHL5 COPB2 PPP2R1A TST MLEC RPS7 MCM3 TPD52L2 TSFM MTDH SCO1 TBL2 SNRPB2 POLD1 SMCHD1 RPS19 OSGEP SRBD1 DVL3 SPAG9 ATP6V1H SCCPDH WDR3 RBM28 SSR4 HPX NACA PGAM1 TCERG1 BPTF DNAJC2 EPRS1 WDR46 ALDH5A1 RBM27 RPL13 PDS5B FDPS YARS1 GANAB MGST1 RBM10 VAMP7 RPL31 CUL4A RPS13 UQCRC2 HLCS RPS8 EIF2S2 PRKACA NPEPPS ELP1 SEC24A RPS26 PSMB3 GTSE1 CHMP4B PSMC1 RAB1B RPL7 SRPRB ORC3 PPP5C MRPS2 SENP3 SLU7 RRP12 NOL11 GNL2 IK LDHB PIGT XRCC6 CP GLUD1 LRRC59 CUL2 TP53 HBS1L NCKAP1 GTF2A1 EMG1 NOC4L LIN54 RPS5 MRPL48 UTP6 PRDX1 ALDH7A1 NUP210 NONO MVP XPC MTCH1 EIF4A1 PCCA TAF6 SNRPD2 CWC27 HNRNPH1 HMGB2 TMEM14C FN3KRP RPS9 DRG2 SMC1A SEC24C CHORDC1 H1-2 PIAS3 CNDP2 NDUFS7 CAMK2D PGRMC2 MAP2K1 NSFL1C PIN4 ACTR2 CYCS TUFM HDAC2 ABI3BP FHL1 VRK1 MCTS1 PRKDC PRPS1 DARS1 IRS4 TOMM34 ADH5 KPRP COX6C RPS15A ATP1A1 DIMT1 EDF1 UBR4 GCN1 CCAR1 ARID2 MGA ANP32A WDR12 LEMD3 KRT18 PREX1 NT5DC2 SNX5 TIMM44 CASK JAGN1 SLC27A4 PRRC2A NDUFA9 RPS14 DYNC1LI1 NDUFS3 DCDC1 WAPL POLD3 ARPC2 EIF3B ATP5F1B YKT6 RPL37A ZNF512B CDC7 CYFIP2 SEC31A RPLP0 ZMYM3 PSMD12 PDCD4 RARS2 PREP AAAS TIMM50 ERCC4 PSMD4 PPIB UGGT1 VAT1 LTA4H UBAC2 OSBP2 RFC1 PIP AP1B1 SLC25A4 VCP EXOC6 ITCH RPF2 FANCI RAB8A PUS1 CHTOP CAB39 RBM15 CLIC1 RPL5 ETAA1 RER1 COPA DDX52 ZMYM4 RNPEP CRNKL1 PPAT GTPBP4 LARP1 RRAGC EPB41L3 HNRNPM HNRNPR RPL35A NOP9 ZNF638 EIF3G COPS3 RHOA PRRC2C CASP8 PLS3 EIF3A NSRP1 GART ILKAP MAPRE1 YTHDC2 FKBP8 SYMPK LRRC40 GPATCH1 LAMP1 SNTB2 NCAPG TMEM97 LRPPRC ERMP1 MYO1D POGLUT2 DHX15 TFAM DAP3 AMBP ACAT2 MSH3 DDX23 RO60 MRTO4 ZFC3H1 ALDH3A2 SNX27 HNRNPUL1 THAP4 LEMD2 DDX10 NDC1 API5 VPS35 YWHAH TNPO1 MSN CLASP2 HEATR1 DCXR NT5DC1 GATAD2B TOP2A LRP2 HM13 BRD4 VAV2 RALA NSD2 CCT8 SERPINA1 XPOT PTBP2 PHF3 DDX54 PSMD11 KATNAL2 ARFGAP3 MTHFD1L LRIF1 EBP TRIM25 SDE2 LSM4 RPN2 AHCYL1 CYB5R1 TCP1 CCAR2 KNL1 NOL9 SALL2 EXOSC7 ATP5MJ SCFD1 CSNK1E MRPL22 PPP1CC VPS29 VPS51 HDAC1 STK38 CPNE3 ZC3HAV1 POLR3A ATP5MF PINX1 DDX1 NSDHL PYGL MDH2 FERMT2 NDUFA13 HSP90AA1 TRMT1 RBM42 FAM50A H1-3 DCAKD NMD3 MTA2 CUL5 SF3A2 XPO6 EIF4G1 PGK1 ATP2B1 SMARCD2 SFXN4 RRAGA CDC23 MAD2L1 RPL23 KIF11 NUP85 ARCN1 EML4 TMEM33 NOC3L FASN VDAC3 VPS45 SMS PSMB1 LUC7L3 CYC1 GPI ATP5PB VARS1 SLC37A4 SLC25A11 DHRS7 LMAN2 DLD RPL27A JUN ZW10 ZNF629 PAXBP1 CNOT1 SUB1 EEF1E1 CSE1L CFAP91 CTH TAGLN2 SEH1L AZGP1 RIF1 NOL6 ZC3H14 ATP1B1 PAPOLA PRCC CCT6A ACTN4 FBL LCLAT1 ATAD2 IPO9 PABPC1 SENP6 CDK5 BACH2 TRAP1 POLE ATP2A2 LTN1 CLPB ZGRF1 ITGB1 DNAJB1 AIMP2 PHAX NUP155 BRD8 CDCA2 ACTR1A YBX1 RAB5C PHB1 LBR TAMM41 ERCC3 SLC25A6 MTHFD1 SFXN3 FLNB CSNK1A1 GRSF1 DRG1 CNP WARS1 YME1L1 TAOK1 GSK3B ACTR3 SRRM1 PAXIP1 DDX55 CBR1 FBLL1 RESF1 DDX18 SNX2 PSIP1 PPP2R5C ACOT1 TAF9 LARS1 GNPNAT1 NUP188 OGDH PAFAH1B3 GRAMD1A GAPDH KDM3B MCM4 DPP9 RAB21 SUPV3L1 HNRNPL XPNPEP1 HNRNPA3 PSMD1 ADPGK SYNGAP1 NAT10 PSPC1 ACOT7 RUVBL1 TTLL12 TK1 TMX2 TNXB GET4 DDX39B PSMD3 DNTTIP2 ETFB TFRC PAK1IP1 ZNF592 RPS2 H2AZ2 PDCD6IP CDK5RAP1 RRM1 RDH11 ARL1 COPS7A CPSF7 XPO5 KDM4B JUP DKC1 EDC4 HNRNPAB UNC45A MYO6

Column: mmc1.xlsx-SAINT_NT_MCM2_vs_HEK293-Unnamed_17
Genes (50): ABCF1 CFDP1 RRP1 ZNF638 SART3 RPA1 CHMP4B CUL5 PSMD3 SAFB2 PES1 DNMT1 DHX15 ARF4 RPL17 ZFR DDX18 INTS12 AP1G1 SLC25A11 EIF2B1 TOX4 VPS26A PRRC2B EMSY BPTF NAA15 PRKAA1 RPS6 RRP1B DRG1 FTSJ3 APEX1 DDX6 WDR36 BZW1 RPL10A NUDC POLA1 SRP68 ZNF384 SMARCA4 SLC25A13 MSH6 GTF2I STT3A RPL29 SPART COPA XRN2
